Paper: PMC11046116
Gene lists read by software from the paper's tables and supplementary files (Rummagene). Names were converted to human gene symbols, whatever the organism studied; row order is not kept.

Column: main.nxml-Table_2-Symbol; main.nxml-Table_5-Crit; main.nxml-Table_6-Crit; main.nxml-Table_9-Unnamed_0
Genes (11): BBS9, C12orf57, C2, C3, C4A, C5, C6, C7, C9, PLAC8, SUPT20H

Column: main.nxml-Table_7-Crit
Genes (8): C12orf57, C2, C3, C4A, C5, C6, C7, C9
